Paper: PMC10757100
Source: Rummagene, which extracts columns of genes from supplementary tables. Genes are given as human symbols even where the study used another organism, and not in the table's order.

Column: CAM4-12-22370-s002.docx-2-gene
Caption: obtained via the cBioPortal data portal (http://www.cbioportal.org/). The patient characteristics are summarized in Tables **S1**  Tables S1–S4  Click here for additional data file
Genes (77): WT1 ATM FLT1 SETD2 NOTCH1 PIK3R2 CD22 ETV5 LRP1B ERBB3 NF1 PDGFRA BRCA1 PDGFRB TLR4 NCOR1 RHBDF2 FBXW7 RBM10 EPHA5 PIK3C2B PALB2 KDM5A FANCA RPS6KA4 SPEN GRIN2A EP300 ALK EGFR RAD54L KMT2A RAD51C MGA EML4 KAT6A RICTOR ERCC2 KMT2D FAT3 BRIP1 STAT5B JAK2 PTPRD CSF1R APOB SLITRK1 FOXO1 BRCA2 BARD1 BTK NEGR1 BRD4 UPF1 ANKRD11 PREX2 DROSHA LATS1 ERBB4 IRS2 KDM5C ATRX GLI1 TERT FAT1 CDK12 MET MAP3K1 PIK3C2G ARID5B BCORL1 CHEK2 ZNF804A SOS1 RAD51D PTPRT ZFHX4
